Paper: PMC10154527
Gene lists read by software from the paper's tables and supplementary files (Rummagene). Names were converted to human gene symbols, whatever the organism studied; row order is not kept.

Column: Table1.DOCX-0-Mutated_gene
Caption: Click here for additional data file
Genes (10): BRCA2, SETBP1, ECT2L, KIT, PTPRD, MYD88, IDH1, KMT2C, CUX1, TP53

Column: Table1.DOCX-1-Mutated_gene
Caption: Click here for additional data file
Genes (7): SETBP1, TRAF3, ZRSR2, MYD88, BRCA2, PTPRD, IDH1

Column: Table1.DOCX-2-Mutated_gene
Caption: Click here for additional data file
Genes (6): BTK, TP53, MYD88, EZH2, ECT2L, PLCG2
